Paper: PMC3012716
Source: Rummagene, which extracts columns of genes from supplementary tables. Genes are given as human symbols even where the study used another organism, and not in the table's order.

Column: pone.0015581.s004.doc-0-GENE_SYMBOL
Caption: in SAM analysis of GIPC1 depleted MDA-MB231 cells compared to control cells (GIPC1 signature; **Table S1**)  The set of the top 411 SAM probesets (0% FDR; fold change ≥ 2) assessed for clinical relevance to human breast and ovarian cancers with the globaltest Bioconductor R package.(DOC)  Click here for additional data file
Genes (282): ABCF2 ABHD5 ADGRF5 ADGRG1 AKR1C2 ALDH3A2 AMMECR1L AMOTL1 ANKRD46 AQP3 ARF1 ARHGDIB ARHGEF18 ARTN ATAD1 ATP5F1A ATP6V0C ATP8B1 AURKA AVL9 BACH1 BICD2 BIRC3 BTBD3 BTF3L4 C15orf40 C1orf174 C8orf33 CA12 CALM2 CAV1 CAV2 CBLB CBR1 CCBE1 CCDC34 CCDC69 CCNDBP1 CCSAP CD44 CD74 CD99L2 CDKN1B CDKN1C CEP41 CFB CHI3L2 CHIC2 CHMP4A CLDN4 CLPTM1L CMTM6 CNOT9 COCH COXFA4L3 CPE CSNK1A1 CST1 CST4 CTDSPL CTSO CXCL8 CYB561 CYBRD1 DCAF6 DCK DCTD DDA1 DDX21 DDX50 DKK1 DNAJA1 DNAJA2 DONSON DPCD DPY19L3 DUSP1 EFNA1 EFNB2 EHF EIF1AX ETF1 EVI2A FAABTP FAM20B FBN1 FBXO32 FBXO45 FBXW2 FERMT2 FHIP2A FLAD1 FOS FST FYTTD1 G6PC3 GADD45B GBF1 GCLM GCNT2 GDE1 GHITM GLRX5 GNPTAB GPAT3 GPRC5B H2AZ2 HBEGF HECTD1 HES1 HIGD1A HLA-DRA HLA-DRB1 HMGA1 HMGA2 HNRNPH2 HNRNPUL1 HSPA1A IFI35 IFIT2 IGFBP3 IL11 IRF2BPL ISG15 ISG20 KIF3B KNSTRN KPNA1 KYNU LAMB3 LAMTOR1 LAPTM4A LAPTM5 LCN2 LEPROT LEPROTL1 LETM1 LGALS12 LIPT1 LMNB2 LONRF1 LOX LPXN MAP2K4 MAP3K20 MED1 MKNK2 MMP1 MNAT1 MOSPD1 MRPL3 MSLN MTMR12 MTMR2 MXI1 NCEH1 NDUFA12 NEDD9 NEXN NOL9 NQO1 NRP1 NSUN2 NUCKS1 NUDT5 NUP58 OASL OIP5 OPN3 OTUD1 OXTR PACC1 PBDC1 PCMTD2 PCNX4 PDCD4 PDGFA PDIA6 PLAAT4 PLEKHA7 POLR2K POMGNT1 PPAT PPP1CB PPP1R14B PPP2CA PROS1 PRR16 PRRC2C PRSS23 PSG5 PSMD12 PSMD5 PTBP3 PURA PURB RAMAC RASA1 RBM24 RBM3 RER1 RIGI RMND5A RNASE4 RNF38 RPL37 RRM2 RRP1B RRP36 RSAD2 RTF2 RTN4 RXYLT1 S100A2 SAA1 SAMD9 SCD SDF2L1 SENP3 SEPHS1 SERPINA1 SGK1 SH3KBP1 SKP2 SLBP SLC25A37 SLC2A3 SLC35B1 SLC39A1 SLC39A14 SLC66A3 SLC7A1 SLC7A11 SLC7A5 SLCO4A1 SOX9 SRGN SRPK1 SSR1 STAMBP STAU1 STMN1 STMN3 TAP2 TAX1BP1 TBC1D12 TENT4A TFPI TGFBR3 TGM2 TIMP2 TIMP3 TLE1 TMA7 TMEM123 TMEM164 TMEM170A TMEM38B TMEM64 TMTC3 TNFSF10 TPM4 TPRG1L TRIB1 TRIB2 TRIM8 TSNAX TXNDC5 TYMS UAP1L1 UBE2D2 VANGL1 VCL WBP1L XRCC6 YAP1 YIPF6 YOD1 YRDC ZBTB38 ZFP36 ZNF91
